Source: Rummagene, which extracts columns of genes from supplementary tables. Genes are given as human symbols even where the study used another organism, and not in the table's order.

Genes (7): SRSF2, ALYREF, YBX2, RAD52, YTHDF2, FMR1, YBX1
Column: fonc-15-1534948.nxml-Table_1-Regulator

Paper: PMC11842269
